Gene lists read by software from the paper's tables and supplementary files (Rummagene). Names were converted to human gene symbols, whatever the organism studied; row order is not kept.

Genes (50): ACTR3B, ANLN, BAG1, BCL2, BIRC5, BLVRA, CCNB1, CCNE1, CDC20, CDC6, CDH3, CENPF, CEP55, CXXC5, EGFR, ERBB2, ESR1, EXO1, FGFR4, FOXA1, FOXC1, GPR160, GRB7, KIF2C, KRT14, KRT17, KRT5, MAPT, MDM2, MELK, MIA, MKI67, MLPH, MMP11, MYBL2, MYC, NAT1, NDC80, NUF2, ORC6, PGR, PHGDH, PTTG1, RRM2, SFRP1, SLC39A6, TMEM45B, TYMS, UBE2C, UBE2T
Column: 13058_2015_520_MOESM1_ESM.docx-1-Gene

Paper: PMC4365540
